Paper: PMC11985947
Gene lists read by software from the paper's tables and supplementary files (Rummagene). Names were converted to human gene symbols, whatever the organism studied; row order is not kept.

Column: 41467_2025_58520_MOESM1_ESM.pdf-4-TCIRG1
Genes (18): NLRP11 TTI2 BLM SLC44A3 GCNT2 CASK MRPS5 STYK1 AP3M2 SLCO2B1 KIF20A IFNAR2 MAP3K7 KIT SAMHD1 ORC5 GYG1 IL6ST

Column: 41467_2025_58520_MOESM1_ESM.pdf-4-AZGP1
Genes (17): GSDMD MYBPC1 CASP3 MAX TMEM184B RMDN2 MINDY1 POC5 GIGYF2 CASP1 ZG16 OPRM1 NEB BHLHE41 ILF3 RYR3 EPB41L2

Column: 41467_2025_58520_MOESM1_ESM.pdf-6-CNN2
Genes (15): KLF17 PARD6A UBAC2 TAF9B ITPRID2 BMP15 INA YME1L1 APP CCNT2 CLEC3A TLCD5 RPS8 MPZ ANKRD2

Column: 41467_2025_58520_MOESM1_ESM.pdf-6-CD46
Genes (14): TMEM184B RYR3 MYBPC1 OPRM1 EPB41L2 MAX SGIP1 MINDY1 GSDMD CASP1 ILF3 TBX1 NEB POC5

Column: 41467_2025_58520_MOESM1_ESM.pdf-7-Unnamed_0
Genes (40): IDS SLC17A5 FUCA1 ARSA NEU1 HGSNAT MCOLN1 TPP1 NPC2 GLB1 IDUA SGSH CTSA CLN5 LIPA NAGLU NPC1 PPT1 LAMP1 GNPTAB CLN3 GALNS PSAP LAMP2 SMPD1 HEXA GNS ARSB GUSB MAN2B1 CLN6 GBA1 GLA IGF2R CTSD M6PR GAA CTNS NAGA MANBA

Column: 41467_2025_58520_MOESM1_ESM.pdf-7-Unnamed_1
Genes (40): HYAL2 AP3B1 CTSB LMBRD1 LAMTOR1 SLC66A1 AP3D1 RILP VPS33A HPS3 HPS5 CTSL SORT1 LAMTOR2 DTNBP1 HPS1 DNASE2 CHIT1 BLOC1S2 SNAPIN PYGM IFI30 BLOC1S5 SI CD68 CTSC RAB7A FUCA2 EPG5 CD63 CTSF CLN8 MTOR NAGPA LAPTM4B GBA2 BLOC1S6 BLOC1S4 LAPTM5 LAMP3

Column: 41467_2025_58520_MOESM1_ESM.pdf-7-Unnamed_2
Genes (39): BECN1 PRKAG2 ATP6V0A2 SYT7 LRRK2 VPS41 SERPINA3 IGF2 LRP2 ATP6V0C SNX14 MPP2 RAB27A ATP6V1H MCOLN2 VMA21 ATP6V0D1 ATP6V0A4 CTSH ABCB9 TMEM175 LIPF TMEM106B HGS RAB7B TNF LTBP3 ARSG ALB OGA CLCN6 GABARAPL1 CTSK MAN2B2 IL6 UNC13D MGAM ATP6V0A1 ADAMTSL2

Column: 41467_2025_58520_MOESM1_ESM.pdf-7-Unnamed_3
Genes (40): LGMN RILPL2 ATP6V1E1 VPS11 SLC38A9 CST3 AP1G1 MAN2C1 CSTB CH25H CFTR ARL8B BORCS5 ATP6V1C2 FLCN VPS35 ACP5 GYG1 STX8 ATG12 LITAF ADRB2 PLEKHM2 NPB HLA-DRB1 ATP6V1G1 TCIRG1 STBD1 ATP6V1C1 ADPRH LIPJ VTI1B H2AC18 CLU PIK3R4 ATG5 ATG14 ATP6V1D SCARB1 CTSS

Column: 41467_2025_58520_MOESM1_ESM.pdf-8-GM2A
Genes (22): TFEB GALC MBTPS1 MFSD8 BLOC1S1 HYAL1 DNAJC5 LYST HPS4 BLOC1S3 CLCN7 SCARB2 AGA SUMF1 ATP13A2 HPS6 ARSH HEXB ASAH1 GNPTG GRN ACP2

Column: 41467_2025_58520_MOESM1_ESM.pdf-8-ASAH2
Genes (22): SNCA PPT2 ABCA1 LAMTOR5 INS LAMTOR3 SQSTM1 LAPTM4A VAMP7 PIK3C3 UGCG VPS18 LAMTOR4 ATP6V1B2 NEU4 VPS39 BSG AP3M1 CTBS LAMP5 TPCN2 VPS33B

Column: 41467_2025_58520_MOESM1_ESM.pdf-8-MCOLN3
Genes (21): FBN1 MAN2A1 TPCN1 RAB5A ABCD4 NAGS ATP6V0D2 KXD1 BACE1 DMD LIPM ATP6V0B GNE GLMP PRCP VPS16 NEU3 AP4M1 ATP6AP2 ATP6V1A APP

Column: 41467_2025_58520_MOESM1_ESM.pdf-8-TBCK
Genes (21): ATP6V1F CES3 NEDD4 AGL PNPLA3 RMC1 ATG7 SOAT2 PCSK9 KCTD7 SLC44A4 PLA2G15 LIPK PFKM HOOK1 HLA-DMA CP PLEKHF1 STAP1 RILPL1 PNPLA5

Column: 41467_2025_58520_MOESM1_ESM.pdf-9-Gene
Genes (40): PON1 PLPP4 PLPPR1 ABCA3 LIPA ATP8A2 F2 APOH NCEH1 NT5C3A PLPPR4 LCAT LCT PLA2G7 AHCYL1 FAH APOA1 PLPPR3 ANXA5 PLTP PLSCR1 PLPP3 PLPP1 NUDT3 AOAH FAAH F10 ABCA1 ADPRH PLPPR2 HAGH HIBCH PLA2G6 AHCY PLA2G4A PLPP5 BPHL PLPP2 EPHX2 LTA4H

Column: 41467_2025_58520_MOESM1_ESM.pdf-9-Gene_1
Genes (40): LIPC PLA2G4C ALOX5 TNF PTEN SARM1 LIPG GBA1 INS ANXA6 PRKCD MGLL SERAC1 LIPE MGAM ABCB1 F8 GSTP1 ACOT8 APOA2 PLA2G5 F5 ANXA1 ABHD3 SNCA SCARB1 PEMT CEL ABCA4 PRDX6 PSAP SI PLA2G10 NUDT21 PLCG1 ANXA4 APOB CDC50A ACOT13 ANO6

Column: 41467_2025_58520_MOESM1_ESM.pdf-9-Gene_2
Genes (40): ABHD12 LYPLA1 PPARG PLA2G2D ANXA7 ALB ENPP2 PLD6 CSF2RA CSF2RB GUSB TLR4 PLA2G2E CNR1 FAS CPNE1 CRLS1 PLA2G15 CYP1A1 USP1 PLA2G3 HSPG2 LIPI PPARA ABHD5 CDKN3 HEXB SERPINE1 PLCD1 CASP3 MAT1A ALOX12 CYCS VWF APOC2 BCHE EPX PPT2 SCP2 THBD

Column: 41467_2025_58520_MOESM1_ESM.pdf-9-Gene_3
Genes (40): PLD2 OTC USP21 ANXA8 FOS PIK3R1 ADA2 FASLG CASP10 TP53 PLCB1 FABP1 IGF2R CD36 DCPS PAFAH2 PLCB2 GNPAT MPO PLD1 VNN1 MTHFR LIPF PNPLA3 CHKA LPCAT1 DAGLA PCTP GLA PLCB4 PTAFR USP24 CRP PTGS2 POR PROC CYP2E1 AKT1 DMD ACHE

Column: 41467_2025_58520_MOESM1_ESM.pdf-10-CES1
Genes (14): ESD SFTPB ANXA2 LPL APOE F3 MCOLN1 LDAH F9 PLPP6 PLA2G2A PLPPR5 CETP NUDT6

Column: 41467_2025_58520_MOESM1_ESM.pdf-10-CHIT1
Genes (14): ABHD4 APP PLA2G1B GSTM1 CPQ FADS1 USP7 ABCG1 PNPLA2 APOA5 PNPLA6 ABHD6 MTTP AGPAT1

Column: 41467_2025_58520_MOESM1_ESM.pdf-10-PIK3CG
Genes (14): LPA PITPNA CD40LG GGT1 GGCX PNLIP ANXA3 GPAM PLA2G4B AGK LBP FASN PNPLA8 SERPINC1

Column: 41467_2025_58520_MOESM1_ESM.pdf-10-SHC1
Genes (11): PLA2G4F NPC1 PNLIPRP2 DNAH8 ANGPTL3 CHPT1 TMEM86B SMPD1 PIKFYVE PRKCA PLA2G4E

Column: 41467_2025_58520_MOESM4_ESM.xlsx-Figure_3-Figure_3a
Genes (20): GSDMD RYR3 SGIP1 ILF3 KRTAP1-5 MYBPC1 MINDY1 NEB CASP1 ZG16 OPRM1 TBX1 KBTBD4 SMPD1 POC5 CASP3 EPB41L2 GIGYF2 MAX TMEM184B
